Paper: PMC11190249
Source: Rummagene, which extracts columns of genes from supplementary tables. Genes are given as human symbols even where the study used another organism, and not in the table's order.

Column: 41598_2024_64775_MOESM1_ESM.pdf-0-Marker
Genes (18): CD34, CD36, KIT, CD19, CD22, CD33, CD2, MPO, MME, PTPRC, CD99, CD7, CD14, FCGR1A, CD38, CD5, FUT4, ANPEP
